Paper: PMC9745122
Gene lists read by software from the paper's tables and supplementary files (Rummagene). Names were converted to human gene symbols, whatever the organism studied; row order is not kept.

Column: DataSheet_1.docx-2-STAT; DataSheet_1.docx-3-STAT; DataSheet_1.docx-4-STAT; fonc-12-1054647.pdf-4-Unnamed_0
Caption: of biological processes, and cellular processes ( Figure 2A ). Moreover, Figure 2B and **Supplementary Material Table 1**  Click here for additional data file
Genes (7): STAT1, STAT2, STAT3, STAT4, STAT5A, STAT5B, STAT6
